Paper: PMC9275777
Gene lists read by software from the paper's tables and supplementary files (Rummagene). Names were converted to human gene symbols, whatever the organism studied; row order is not kept.

Column: Table_1.xlsx-S2-Table_S2_Differentially_expressed_immune-related_genes_between_TP53_WT_and_TP53_MUT_LUAD; Table_1.xlsx-S3-Table_S3_Univariate_Cox_regression_analysis_of_differentially_expressed_immune-related_genes
Caption: response activation of the cell surface receptor signaling pathway, etc. ( Figure 1E ; **Table S1**)  Click here for additional data file
Genes (36): MUC17, MUC1, LTF, HMGB4, DMBT1, MUC5AC, MUCL1, PAK3, MUC3A, A2M, STING1, IFNG, IL12B, IL4, MUC19, POLQ, MUC6, DRD2, GBP5, EXO1, COCH, EREG, FGA, ATAD5, CGAS, SMPDL3B, RFTN1, LBP, LILRA2, MUC5B, PGLYRP3, MUC2, CD40LG, IFNB1, INS, MUC13
